Source: Rummagene, which extracts columns of genes from supplementary tables. Genes are given as human symbols even where the study used another organism, and not in the table's order.

Genes (7): B3GAT1, CD2, CD27, CD28, CD4, FUT4, KLRD1
Column: ijms-26-11107.nxml-Table_7-FITC

Genes (6): CCR5, CD4, CD69, CD7, CD8A, NCAM1
Column: ijms-26-11107.nxml-Table_7-PE-Cy7

Genes (5): CD19, CD4, CD5, CD8A, CXCR4
Column: ijms-26-11107.nxml-Table_7-APC

Genes (5): CD14, CD2, CD27, CD4, CD8A
Column: ijms-26-11107.nxml-Table_7-APC-Cy7

Paper: PMC12652639
